Gene lists read by software from the paper's tables and supplementary files (Rummagene). Names were converted to human gene symbols, whatever the organism studied; row order is not kept.

Genes (434): ACOX1, ACTN4, ADH5, ADORA2A, ADRA1A, ADRA1D, ADRB1, ADRB2, AFF4, AGRP, AGT, AHR, AKAP11, AKT1, AKT2, ALDH2, ALG1, ANGPT2, AP1M1, AP2A1, APC, APOB, APP, AR, ARFGEF2, ARHGAP26, ARHGEF12, ASB9, ATF1, ATF3, ATF4, ATF6, ATG5, ATM, ATP2A1, ATP6V1B1, ATP7B, ATR, AZGP1, BAHD1, BARX2, BCAS3, BCL2, BDNF, BHLHA15, BMP6, BNIP3L, BOK, BRCA1, BRD2, CALCA, CARM1, CAT, CAV1, CCM2, CCND1, CD28, CD38, CDCA7L, CDK9, CDKN2A, CEBPB, CELA1, CFTR, CHGB, CHI3L1, CLCN5, CLDN7, CLIP1, COL18A1, COL1A1, COL4A3, COMMD1, COPS6, CPE, CPT1C, CREB1, CSF1, CST5, CTDSP1, CTNNA1, CTNNB1, CYP1A1, DAG1, DDX20, DNAJB6, DPP3, DSG2, DYSF, E2F1, E2F3, E2F4, E2F6, EDN1, EGF, EGFR, EGR1, EHHADH, EIF2AK3, EIF4E, EIF4G2, ELOC, ELSPBP1, ENC1, EPO, ERBB2, ERBB3, ERCC2, ERG, ERMN, ERN1, ESR1, ESR2, ESRRA, F2, F2R, FBXO32, FBXW7, FEV, FFAR3, FGF1, FGF2, FGF8, FH, FHIT, FILIP1, FKRP, FLT1, FMR1, FN1, FOLR1, FOS, FOXA1, FOXD2, FOXM1, FOXO3, GADD45GIP1, GAPDH, GAST, GH1, GLI1, GLUL, GNA12, GNRH1, GPD1, GPI, GRID2, GSTZ1, H1-6, H2BC21, H3-4, HEXIM1, HGF, HIF1A, HMGA1, HNF1A, HNF1B, HNF4A, HNRNPA2B1, HOXA10, HOXA9, HRAS, HSF1, HSF2, HSP90B1, HSPA5, HTT, IBSP, ICMT, IFI30, IFNA2, IFNG, IGF1, IGF1R, IGF2, IL13, IL15, IL2, IL3, IL4, IL5, INHBA, INHBB, INSIG1, INSR, IPMK, IRF4, ITGA3, ITGAV, ITGB1, ITGB3, JUN, KDM5B, KEAP1, KIF26B, KIF3B, KLF15, KLF2, KLF3, KLK4, KRAS, KRT8, L1CAM, LAMB2, LAMC1, LASP1, LCN2, LEP, LIMA1, LMNB1, LONP1, LRP6, MAFF, MAFG, MAFK, MAP2K7, MAP3K1, MAP4K4, MAPK1, MAPK11, MAPK9, MAPT, MAT1A, MC4R, MCF2L, MCL1, MECP2, MED23, MET, MFSD2A, MKNK1, MLIP, MMP12, MMP3, MOS, MPRIP, MTOR, MUC1, MXI1, MYB, MYBL2, MYC, MYCN, MYO1C, MYOD1, NAALADL2, NCAM1, NCOR1, NEUROG1, NFE2L1, NFE2L2, NFE2L3, NFKBIA, NGF, NHERF1, NPPB, NR0B2, NR1I2, NR3C1, NR6A1, NRF1, NRG1, NRG2, NRIP1, NTRK2, OGA, OGT, ONECUT1, OPRL1, OSM, PACS2, PADI2, PARK7, PAX3, PCM1, PDCD10, PDIA6, PDK1, PDX1, PEX5L, PFDN5, PFDN6, PFN1, PGR, PHF21A, PIK3CA, PLA2R1, PLEKHM1, PLIN1, PLIN5, PLN, PLPP3, PML, PNKP, PNN, PNPLA2, PNPLA8, POLG, POLR2A, POR, PPARA, PPARD, PPARG, PPARGC1A, PPARGC1B, PPIA, PPME1, PPP1R3A, PPP2R1A, PPP3CA, PRKAG3, PRKAR1A, PRKAR2B, PRKCI, PRKG1, PRL, PRMT1, PRMT6, PRR13, PRSS3, PSEN1, PSMB5, PTEN, PTK2, PTPA, PTPRM, QKI, RAB22A, RAF1, RAMP3, RASSF10, RASSF5, RB1, RCC1, RCE1, RECQL5, RET, REXO4, RHOC, RHOJ, RHPN2, RICTOR, RNASEL, RNF43, ROR1, RPTOR, RTN4, RXRG, S100A4, S100B, S100P, SBDS, SCAP, SEMA3A, SETBP1, SETD1A, SFN, SH3GLB1, SHC1, SHH, SIRT2, SKP2, SLC13A1, SLC18A2, SLC25A13, SLC6A2, SLC6A3, SMAD7, SMARCB1, SMTNL1, SNAI1, SNAI2, SNCA, SOD1, SOX4, SP1, SPTLC2, SPZ1, SRC, SREBF1, SREBF2, SRSF1, SRSF2, SRY, STAT3, STAT4, STIM1, STUB1, SURF1, SYNCRIP, SYNPO, SYVN1, TCF3, TCF4, TCF7L2, TCOF1, TERT, TFAM, TFAP2A, TFAP2B, TFAP2C, TFAP2D, TFEB, TGFB1, THBS4, THRAP3, THY1, TIAM2, TMED10, TNF, TNFRSF8, TNFSF10, TNS1, TP53, TPM1, TPM2, TRAP1, TRPV4, TSC1, TSC2, TWIST1, UCP1, UHRF2, USF2, VCAN, VEGFA, VPS26B, WT1, WWC1, XBP1, ZFAT, ZFHX3, ZNF143, ZNRF3
Column: 41598_2020_71516_MOESM4_ESM.xls-Sheet0-The_full_list_of_upstream_regulator_identified_by_IPA
Caption: be significantly involved with a cutoff significance score of 10 or more (Supplementary Table **S3**)  Supplementary data 4

Genes (1322): AACS, AARS1, AASDHPPT, AATF, ABCB1, ABCB6, ABCD3, ABCE1, ABCF1, ABCF2, ABHD10, ABRAXAS2, ACAA1, ACAA2, ACADVL, ACAP2, ACAT1, ACAT2, ACBD3, ACO2, ACOT7, ACOX1, ACP1, ACSL3, ACTG1, ACTN1, ACTN4, ACTR1A, ACTR1B, ACTR2, ACTR3, ACYP1, ADAM9, ADAR, ADH5, ADK, ADSL, ADSS2, AGL, AGPS, AGR2, AGRN, AHCY, AHSA1, AIFM1, AIMP1, AK1, AK2, AKR1B1, AKR1C1, AKR1C3, ALCAM, ALDH18A1, ALDH7A1, ALDH9A1, ALDOC, ALYREF, AMBP, AMPD2, ANP32A, ANP32B, ANP32E, ANXA11, ANXA7, AP1B1, AP1G1, AP1M1, AP1M2, AP1S1, AP2A1, AP2M1, AP3B1, AP3D1, APEH, APEX1, API5, APIP, APMAP, APP, APRT, AQR, ARF4, ARF5, ARFGAP1, ARFGEF2, ARFIP1, ARG2, ARHGAP1, ARHGDIB, ARHGEF16, ARHGEF2, ARID1A, ARL1, ARL3, ARL6IP5, ARPC1B, ARPC2, ARPC3, ARPC5, ASL, ASNS, ASPH, ATAD2, ATAD3A, ATG4B, ATG9A, ATP1A1, ATP1B1, ATP1B3, ATP2A2, ATP2A3, ATP2B1, ATP5F1C, ATP5F1D, ATP5MG, ATP5MK, ATP5PD, ATP5PF, ATP5PO, ATP6V0D1, ATP6V1A, ATP6V1B2, ATP6V1G1, ATP6V1H, ATXN10, ATXN2L, B2M, BAG3, BANF1, BCAP31, BCCIP, BCLAF1, BID, BIN1, BLVRA, BOLA2, BOP1, BRI3BP, BTF3, BUB3, BUD31, BYSL, BZW2, C1QBP, CA8, CAB39, CACYBP, CAD, CALD1, CALU, CAMK2D, CAND1, CANX, CAP1, CAPN1, CAPNS1, CAPRIN1, CAPZA1, CAPZA2, CAPZB, CARHSP1, CARS1, CASP3, CAST, CAT, CBR1, CBX3, CCAR1, CCAR2, CCT3, CCT4, CCT6A, CCT7, CCT8, CD99, CDC34, CDC37, CDC5L, CDC73, CDH1, CDK5RAP3, CDK9, CDKN2AIP, CDS2, CDV3, CELF1, CERT1, CFL2, CGN, CHCHD3, CHD4, CHGA, CHGB, CHMP2A, CHMP4A, CHMP4B, CHORDC1, CIAO2B, CIAPIN1, CIRBP, CISD2, CKAP4, CKAP5, CLIC1, CLIC4, CLINT1, CLIP2, CLPP, CLPTM1, CLPTM1L, CLTA, CLTB, CLTC, CLUH, CMAS, CNDP2, CNOT1, CNOT12, CNP, CNPY2, COASY, COCH, COLGALT1, COMT, COPA, COPB1, COPB2, COPE, COPG2, COPS2, COPS3, COPS4, COPS5, COPS6, COPZ1, CORO1A, COX4I1, COX5A, COX5B, COX7A2, CPE, CPNE1, CPNE3, CPPED1, CPSF1, CPSF3, CPSF6, CPSF7, CPT2, CRELD1, CRKL, CRMP1, CRYZ, CS, CSE1L, CSK, CSNK2A2, CST3, CSTB, CTBP1, CTBP2, CTCF, CTNNA1, CTNNB1, CTNNBL1, CTPS1, CUL1, CUL2, CUL3, CUL4B, CYB5A, CYB5R3, CYC1, CYCS, CYFIP1, CYP51A1, DAD1, DARS1, DAZAP1, DBI, DBN1, DBNL, DCPS, DCTN3, DCTN4, DCTN5, DCTPP1, DCXR, DDB1, DDOST, DDX1, DDX17, DDX19A, DDX21, DDX23, DDX27, DDX3X, DDX42, DDX46, DDX6, DEK, DENR, DHCR7, DHPS, DHX15, DHX9, DIABLO, DIAPH1, DICER1, DKC1, DLAT, DLD, DLGAP4, DLST, DMXL2, DNAJA2, DNAJA3, DNAJB1, DNAJB11, DNAJC1, DNAJC10, DNAJC11, DNAJC2, DNAJC3, DNAJC7, DNAJC8, DNM1L, DNM2, DNTTIP2, DPYSL2, DPYSL3, DRAP1, DSG2, DTYMK, DYNC1H1, DYNC1I2, DYNC1LI2, EBNA1BP2, ECH1, ECHS1, EDC4, EDF1, EEA1, EEF1A2, EEF1G, EEF2, EFHD2, EHBP1, EHD4, EIF1AX, EIF2A, EIF2B1, EIF2B5, EIF2S1, EIF2S2, EIF3D, EIF3E, EIF3F, EIF3G, EIF3I, EIF3K, EIF3L, EIF3M, EIF4A1, EIF4A2, EIF4B, EIF4E, EIF4EBP1, EIF4H, EIF5, EIF5B, EIF6, ELAC2, ELAPOR1, ELAVL1, ELOB, ELOC, ELOVL1, EMD, ENO1, ENO2, ENOPH1, ENPP1, ENSA, EPB41, EPB41L2, EPCAM, EPRS1, EPS8L2, ERH, ERO1A, ERP44, ESD, ETF1, ETFA, ETFB, EWSR1, EXOSC6, FABP5, FAF2, FAM120A, FAM162A, FARSB, FASN, FASTKD4, FAU, FBL, FDFT1, FDPS, FDXR, FEN1, FH, FKBP11, FKBP1A, FKBP3, FKBP4, FKBP5, FKBP8, FLII, FLYWCH2, FNTA, FTO, FTSJ3, FUS, FXR1, FXR2, G3BP2, G6PD, GAA, GALE, GALK2, GART, GATD3, GATM, GBE1, GBF1, GCC2, GCLC, GDAP1, GDF15, GDI1, GDI2, GET3, GFM1, GFPT1, GFUS, GLG1, GLOD4, GLRX, GLRX3, GLRX5, GLS, GLTP, GMDS, GMFB, GMPPA, GMPPB, GMPR2, GMPS, GNA11, GNAI1, GNAI3, GNAO1, GNB1, GNB2, GNG12, GNL3, GNPDA1, GNPNAT1, GOLGA2, GOLGA3, GOLIM4, GOLPH3, GORASP2, GOT2, GPD2, GPHN, GPRC5C, GPS1, GPX4, GRB2, GRK2, GRSF1, GSN, GSPT1, GTF2I, GTPBP4, GYG1, GYS1, H3C15, HACD3, HACL2, HADH, HADHA, HADHB, HAGH, HAT1, HCFC1, HDAC2, HDGF, HDLBP, HEXB, HGD, HIBADH, HINT1, HINT2, HK1, HLA-A, HLA-C, HM13, HMGA1, HMGA2, HMGB2, HMGB3, HMGCS1, HMGN1, HMOX2, HNRNPA0, HNRNPA3, HNRNPAB, HNRNPH1, HNRNPH2, HNRNPK, HNRNPL, HOOK1, HPRT1, HSBP1, HSD17B10, HSD17B11, HSD17B12, HSD17B4, HSP90AB1, HSPA14, HSPA2, HSPA4L, HSPBP1, HSPD1, HSPH1, HYOU1, IARS2, IDE, IDH2, IDH3A, IDH3B, IDI1, IGF2, IGF2BP1, IGF2BP2, IGF2BP3, ILF2, ILF3, IMPA1, IMPDH2, INF2, INPP1, IPO4, IPO7, IPO9, IQGAP2, IRF3, ISG15, IST1, ITGA1, ITGB1, ITPA, ITPR2, ITPR3, ITPRID2, IWS1, JPT1, JUP, KARS1, KDELR2, KDM1A, KHDRBS1, KHSRP, KIF1A, KIFBP, KLC2, KPNA2, KPNA3, KPNA4, KPNA6, KPNB1, KRAS, KRT18, KRT19, KTN1, L2HGDH, LAMB1, LAMC1, LAMTOR5, LANCL2, LARP1, LARS1, LASP1, LBR, LDHB, LETM1, LGALS3BP, LIG1, LIMA1, LLGL2, LMAN1, LMNA, LMNB1, LMNB2, LMO7, LONP1, LPCAT3, LRPAP1, LRPPRC, LRRC47, LRRC57, LRRC59, LRRFIP1, LRWD1, LSM14A, LSM2, LSM3, LSS, LTA4H, LUC7L2, LXN, LYPLA1, LYPLA2, M6PR, MACF1, MAGED2, MAN2A1, MANF, MAOA, MAP2K1, MAP2K2, MAP4, MAP7, MAPK1, MAPRE1, MAPRE2, MARCKS, MARCKSL1, MAT2A, MAVS, MBOAT7, MCCC2, MCFD2, MCM6, MCMBP, MCTS1, MDH2, ME1, ME2, MESD, METAP2, MFAP1, MGST3, MIA3, MIF, MKI67, MLEC, MMS19, MOV10, MPG, MRE11, MRI1, MRPS2, MSH2, MT2A, MTA2, MTCH2, MTDH, MTHFD1, MTREX, MTX1, MTX2, MVD, MVP, MYDGF, MYEF2, MYH10, MYH9, MYL6, MYO1B, MYO1C, MYO6, NAA10, NAE1, NAP1L1, NAP1L4, NAPA, NAPRT, NARS1, NASP, NAXE, NCAPD2, NCBP1, NCKAP1, NDRG2, NDRG3, NDUFA5, NDUFB3, NDUFS1, NES, NHERF1, NHLRC2, NIPSNAP1, NIT1, NME1, NMT1, NNT, NOC2L, NOC4L, NOL3, NOLC1, NONO, NOP2, NOP56, NOP58, NPEPPS, NPM1, NPM3, NQO1, NSF, NSFL1C, NSUN2, NTS, NUCB1, NUCLEOLIN, NUDCD1, NUDT21, NUDT5, NUP133, NUP155, NUP160, NUP205, NUP210, NUP35, NUP88, NUP93, NUTF2, OAT, OCIAD1, OCIAD2, OGA, OGDH, OGFR, OPA1, OSBP, OSBPL3, P4HA1, P4HB, PA2G4, PABPC4, PABPN1, PAFAH1B1, PAFAH1B3, PAICS, PAIP1, PAK2, PAK4, PAM, PANK4, PAPOLA, PARP1, PAWR, PBDC1, PCBP1, PCBP2, PCK2, PCMT1, PCNA, PCNP, PCSK1, PCSK1N, PDAP1, PDCD5, PDCD6, PDE12, PDHB, PDIA3, PDIA6, PDLIM5, PDS5A, PDXDC1, PEG10, PEPD, PEX19, PFAS, PFDN2, PFDN4, PFDN5, PFKL, PFKM, PFKP, PFN1, PFN2, PGAM5, PGD, PGLS, PGM2, PGM3, PGP, PGRMC1, PGRMC2, PHB2, PHF5A, PHYHIPL, PITPNB, PITRM1, PKP3, PLAA, PLCB3, PLEC, PLEKHA1, PLIN3, PLPBP, PLS1, PLS3, PMPCA, PNN, POFUT1, POLR2B, POLR2E, POLR2H, PPA2, PPAT, PPIL1, PPL, PPM1G, PPME1, PPP1CA, PPP1R12A, PPP1R14B, PPP1R7, PPP2CB, PPP2R1A, PPP2R2A, PPP3CA, PPP3R1, PPP5C, PPP6R1, PRDX1, PRDX3, PREP, PRKAA1, PRKAG1, PRKAR2A, PRKCD, PRKCSH, PRKDC, PRKRA, PRMT1, PRMT5, PRORP, PRPF19, PRPF40A, PRPF6, PRPF8, PRPS1, PRPS2, PRPSAP2, PRRC2C, PRXL2A, PSAP, PSAT1, PSIP1, PSMA2, PSMA3, PSMA4, PSMA5, PSMA6, PSMA7, PSMB1, PSMB2, PSMB3, PSMB4, PSMB5, PSMB6, PSMB7, PSMC1, PSMC2, PSMC3, PSMC4, PSMC5, PSMD1, PSMD11, PSMD12, PSMD13, PSMD14, PSMD3, PSMD4, PSMD5, PSMD6, PSMD7, PSMD9, PSME1, PSME2, PSME4, PSMF1, PSMG1, PSPC1, PSPH, PTBP1, PTCD3, PTGES3, PTMS, PTPN1, PTPN11, PTRHD1, PUF60, PYGB, PYM1, QDPR, QNG1, RAB10, RAB11B, RAB14, RAB18, RAB1A, RAB1B, RAB21, RAB25, RAB3A, RAB3B, RAB3C, RAB3D, RAB3GAP2, RAB5C, RAB7A, RAB8A, RABGGTA, RABL6, RACK1, RAD23A, RAD23B, RAD50, RAE1, RALY, RAN, RANBP1, RANBP2, RANBP3, RANGAP1, RAP1B, RARS1, RBBP4, RBBP7, RBM14, RBM15, RBM25, RBM26, RCC1, RCC2, RCN2, RDX, RECQL, REEP5, RER1, RFC2, RFC3, RFC4, RNH1, RNPEP, ROMO1, RPA1, RPA3, RPL10, RPL10A, RPL11, RPL13, RPL15, RPL18, RPL18A, RPL19, RPL21, RPL22, RPL23, RPL23A, RPL27, RPL28, RPL30, RPL31, RPL32, RPL34, RPL35, RPL36, RPL37A, RPL38, RPL4, RPL5, RPL6, RPL8, RPL9, RPLP1, RPLP2, RPN1, RPN2, RPRD1B, RPS11, RPS12, RPS13, RPS14, RPS15, RPS16, RPS17, RPS18, RPS19, RPS20, RPS21, RPS23, RPS24, RPS25, RPS27, RPS28, RPS3, RPS3A, RPS4X, RPS5, RPS6, RPS6KA3, RPS7, RPS8, RPS9, RRBP1, RRM1, RRP12, RRP1B, RRP9, RRS1, RTCB, RTN3, RTN4, RTRAF, RUFY1, RUVBL1, RUVBL2, S100A13, S100A16, S100A2, S100A3, S100A4, S100A6, SACM1L, SAE1, SAFB, SAMM50, SARS2, SART1, SART3, SBDS, SCARB2, SCFD1, SCG2, SCG3, SCGN, SCLY, SCP2, SCRN1, SDF4, SDHA, SDHB, SEC13, SEC22B, SEC23A, SEC23B, SEC23IP, SEC24C, SEC61A1, SEC61B, SEC61G, SERBP1, SERPINB6, SERPINH1, SERPINI1, SET, SF1, SF3A1, SF3A2, SF3A3, SF3B1, SF3B3, SF3B6, SFN, SFPQ, SFXN1, SGPL1, SGTA, SH3GL1, SH3GLB1, SHTN1, SKP1, SLC1A5, SLC25A1, SLC25A10, SLC25A11, SLC25A12, SLC25A13, SLC25A22, SLC25A24, SLC25A3, SLC25A4, SLC25A5, SLC25A6, SLC27A2, SLC27A3, SLC3A2, SLC4A7, SLC7A5, SLK, SMARCA4, SMARCA5, SMARCC1, SMARCD2, SMC3, SMC4, SMNDC1, SMU1, SND1, SNRNP200, SNRPA, SNRPA1, SNRPB2, SNRPD1, SNRPD2, SNRPD3, SNRPE, SNRPF, SNW1, SNX1, SNX2, SNX5, SON, SPAG7, SPCS1, SPCS2, SPINT1, SPINT2, SPR, SPTAN1, SPTBN1, SPTLC1, SRM, SRP14, SRP54, SRP68, SRPRA, SRPRB, SRRM1, SRRT, SRSF1, SRSF7, SSB, SSR1, SSR4, SSRP1, STARD10, STAT1, STAU1, STK39, STMN1, STOML2, STRAP, STUB1, STXBP2, STXBP3, SUGT1, SUMO1, SUPT16H, SUPT5H, SURF4, SYNCRIP, SYT1, TAF15, TAGLN2, TALDO1, TBCA, TBCB, TBL2, TBL3, TCAF1, TCEA1, TCERG1, TCOF1, TCP1, TECR, TERF2IP, TES, TFF1, TFPI, TFRC, TGOLN2, THBS1, THOP1, THRAP3, TIAL1, TIMM50, TIMP1, TIPRL, TJP2, TLN1, TM9SF2, TM9SF4, TMED1, TMED10, TMED5, TMED9, TMPO, TMSB4X, TMTC3, TNFRSF11B, TNPO1, TNPO3, TOMM40, TOMM70, TOP1, TOR1AIP1, TP53BP1, TPD52, TPD52L2, TPM1, TPP2, TPR, TPT1, TRAP1, TRIM28, TRIR, TRMT1, TRMT6, TSFM, TSG101, TSLIG3B, TSN, TTLL12, TUBA4A, TUBB3, TUBB8, TUFM, TWF1, TWF2, TXLNA, TXN, TXNDC12, TXNDC17, TXNRD1, U2AF1, U2AF2, U2SURP, UBA2, UBA5, UBAP2, UBAP2L, UBE2I, UBE2L3, UBE2M, UBE2S, UBQLN1, UBR4, UBXN4, UCHL3, UCHL5, UFM1, UGDH, UGGT1, UGP2, UMPS, UNC45A, UPF1, UQCRB, UQCRC1, UQCRC2, UQCRH, USP10, USP14, USP47, USP5, USP7, USP9X, UTRN, VAMP8, VAPA, VAPB, VARS1, VASP, VAT1, VAV2, VBP1, VDAC1, VDAC2, VDAC3, VGF, VIL1, VPS26A, VPS28, VTA1, WARS1, WDR12, WDR3, WDR77, WNK1, XPNPEP1, XPO1, XPO5, XPO7, XPOT, XRCC5, XRCC6, XRN2, YARS1, YBX1, YWHAG, YWHAH, YWHAQ, YWHAZ, ZC3H15, ZC3H4, ZC3HAV1, ZC3HAV1L, ZFR, ZMPSTE24, ZNF326, ZRANB2, ZYX
Column: 41598_2020_71516_MOESM3_ESM.xls-BON1_versus_BON1-KO-Gene_names
Caption: predicted to be significantly inhibited (Z score ≤ 2, p < 0.05) (Supplementary Table **S2**)  Supplementary data 3

Genes (355): AARS1, ABHD10, ACAA1, ACAA2, ACAP2, ACOT7, ACSL3, ACTN4, ACYP1, ADAR, ADSS2, AGL, AHSA1, AKR1C1, ALDH18A1, ALDH9A1, AMBP, ANXA11, ANXA7, APEX1, AQR, ARFGAP1, ARFGEF2, ARHGEF2, ARPC5, ATP1B1, ATP2A2, ATP2B1, ATP5PD, ATP5PF, ATP6V1A, ATP6V1B2, ATXN2L, BCLAF1, BLVRA, CACYBP, CALD1, CAMK2D, CAND1, CAPN1, CAPNS1, CAPZA1, CAST, CBR1, CDS2, CDV3, CGN, CHCHD3, CHGA, CHGB, CHMP4B, CIAO2B, CISD2, CKAP4, CLIC4, CLPP, CNDP2, CNOT1, CNP, CNPY2, COPA, CORO1A, COX5A, COX7A2, CPE, CPSF1, CRELD1, CRMP1, CRYZ, CS, CSE1L, CST3, CTNNA1, CYB5A, CYB5R3, DBI, DBN1, DBNL, DCTN4, DDX17, DHCR7, DIAPH1, DLST, DNAJC8, DNM2, DPYSL2, DPYSL3, DSG2, DYNC1H1, DYNC1LI2, EEF1A2, EEF1G, EFHD2, EIF3E, EIF3G, EIF4A1, EIF4B, EIF4H, EIF5, ELAC2, ELOB, ENPP1, ESD, FABP5, FAF2, FARSB, FDFT1, FDXR, FH, FKBP1A, FKBP4, FLYWCH2, GALE, GALK2, GCLC, GDI1, GDI2, GLG1, GLRX, GLRX5, GLS, GMDS, GNAO1, GOT2, GPD2, GSN, HACD3, HADHA, HADHB, HAGH, HDAC2, HINT1, HINT2, HK1, HLA-A, HLA-C, HNRNPA0, HNRNPAB, HNRNPH1, HNRNPK, HNRNPL, HSD17B10, HSPA2, HSPBP1, IARS2, IDH2, IDI1, IGF2, IMPDH2, INPP1, IPO7, IPO9, IST1, ITPR2, ITPR3, ITPRID2, JPT1, KDELR2, KIF1A, KLC2, KRT18, KRT19, KTN1, LAMB1, LAMC1, LAMTOR5, LARP1, LARS1, LDHB, LGALS3BP, LMNA, LMO7, LONP1, LPCAT3, LRRFIP1, LSM3, LSS, LTA4H, LXN, MANF, MAOA, MAPRE1, ME2, METAP2, MKI67, MRE11, MSH2, MT2A, MTREX, MYH10, MYH9, NAP1L1, NDUFA5, NES, NOL3, NPEPPS, NQO1, NSF, NTS, NUDT5, NUP210, P4HB, PABPC4, PAICS, PAK2, PAK4, PARP1, PBDC1, PCNA, PCSK1N, PDAP1, PDCD5, PDHB, PDIA3, PEG10, PEPD, PFDN2, PFKM, PFKP, PFN1, PGD, PHB2, PHF5A, PHYHIPL, PITPNB, PLAA, PLS1, PLS3, PMPCA, PPM1G, PPP1R7, PPP2R2A, PPP3CA, PRDX1, PRDX3, PRKAG1, PRKCSH, PRPF6, PRXL2A, PSAP, PSAT1, PSMA2, PSMA3, PSMA4, PSMA5, PSMA6, PSMA7, PSMB1, PSMB2, PSMB3, PSMB5, PSMB7, PSMC4, PSMD12, PSME1, PSME2, PSPC1, PTGES3, RAB11B, RAB14, RAB3B, RAB3GAP2, RAB5C, RAD23B, RAN, RANGAP1, REEP5, RPN1, RPS12, RPS20, RPS21, RPS27, RPS28, RPS7, RRBP1, RUVBL2, S100A3, SART3, SBDS, SCFD1, SCG2, SCG3, SDHA, SERPINB6, SET, SF3B1, SFN, SFPQ, SGPL1, SH3GL1, SLC25A10, SLC25A24, SLC27A3, SLC4A7, SLC7A5, SLK, SMU1, SNRNP200, SNRPA1, SON, SPTAN1, SRP68, SRRT, SRSF1, SSB, STK39, STOML2, STUB1, SUPT5H, TAGLN2, TALDO1, TCAF1, TCERG1, TFF1, THBS1, THOP1, TIMP1, TJP2, TLN1, TMED10, TMED9, TMPO, TPP2, TPR, TPT1, TRIM28, TRIR, TSFM, TUFM, TXLNA, TXN, TXNDC12, TXNDC17, U2AF1, UBAP2L, UBE2I, UBE2M, UBE2S, UFM1, UGGT1, UQCRB, VAMP8, VAV2, VBP1, VGF, VIL1, VPS26A, WARS1, XPNPEP1, XPO5, XRN2, YARS1, YWHAG, YWHAQ, ZNF326
Column: 41598_2020_71516_MOESM3_ESM.xls-Regulated_proteins-Gene_names
Caption: predicted to be significantly inhibited (Z score ≤ 2, p < 0.05) (Supplementary Table **S2**)  Supplementary data 3

Genes (59): ACSL1, AKAP12, ANXA6, ATG3, BGN, CEMIP2, CHN2, CKS1B, CNBP, COX6B1, CPT1A, CSTF2T, CTSC, CZIB, DPM3, ECM1, ESYT2, FIP1L1, GNG4, GOLGB1, GSDME, HIBCH, IGBP1, IRF2BP1, IRF2BP2, ITPR1, KCTD12, LFNG, MAD1L1, MCM7, MPI, MRPL11, MSRA, NDUFS8, NGDN, NOSIP, NUDT1, NUFIP2, OPTN, PELP1, PHF6, PHLDA2, PPIF, PPP2R5A, PRKCI, PTPN6, RAB27A, RDH10, RIC8A, RNASET2, SF3B5, SLC2A1, SLIRP, SUPT6H, TSTD1, WBP11, YIPF3, ZNF787, ZPR1
Column: 41598_2020_71516_MOESM3_ESM.xls-Unique_proteins-Gene_names
Caption: predicted to be significantly inhibited (Z score ≤ 2, p < 0.05) (Supplementary Table **S2**)  Supplementary data 3

Genes (27): CGN, CKAP4, COX5A, DDT, ERP29, HINT2, HNRNPDL, ITPR2, KRT18, LAMB1, LAMC1, LXN, MT-CO2, PEG10, PHF5A, PPIA, PRKAR1A, RCN1, RPS21, SGPL1, TFF1, TIMP1, TRIR, U2AF1, UBE2I, UBE2S, VCL
Column: 41598_2020_Article_71516.nxml--Protein_ID
Caption: were identified and quantified in the proteomic analysis. Fifty-four proteins were only detected in MEN**1**  Proteomic findings. All proteins that were significantly (p < 0.05) differentially expressed between MEN1-KO-BON1 cells and BON1 cells with a fold change of at least two. Proteins are ranked by fold changeUpregulated proteinsNTS*ENPP1 (PC1)*PCSK1N*LAMC1MANF*CST3*CGNCALD1*UBE2SPHF5ATFF1PEG10HINT2FABP5*IGF2*PPIAC19orf43VGF*U2AF1COX5ADDTCKAP4UBE2IRPS21ERP29TIMP1HNRPDLLAMB1PRKAR1ADownregulated proteinsPSAT1*ITPR2RCN1SLC4A7*KIF1A*LXNSGPL1VCLKRT18COX2

Paper: PMC7471701
